Paper: PMC7447191 (part 1 of 2)
Gene lists read by software from the paper's tables and supplementary files (Rummagene). Names were converted to human gene symbols, whatever the organism studied; row order is not kept.

Column: res-127-727-s008.xlsx-KRAS_Down_Genes-User_ID; res-127-727-s008.xlsx-KRAS_Down_Genes-Ensembl_Gene_ID
Genes (157): ACCS, ACOT2, ACSF2, ACSL5, AGRN, ANKRD6, AOPEP, APOL1, APOL2, APOL3, APOL6, ARHGEF6, BST1, BST2, C1R, CALHM2, CASP1, CBLN3, CCND3, CD68, CEACAM1, CEBPD, CFH, CFP, CIMAP1B, COL6A1, COLEC12, CPQ, CPXM1, CTSO, CUEDC1, CYP27A1, DAPK2, DDX60L, DHX58, DNAI4, DTX3L, ENTPD1, EPB41L4A, EPSTI1, ETV7, FAM117A, FLT3LG, FOLH1, FXYD6, GBP1, GBP2, GBP3, GBP4, GGT5, GRN, HACD4, HAPLN3, HELZ2, HERC5, HES4, HLA-A, HLA-B, HLA-C, HOXA6, HVCN1, IDO1, IFI30, IFI35, IFI44L, IFI6, IFIH1, IFIT1, IFIT2, IFIT3, IFIT5, IFITM1, IL18BP, IL4I1, INTS6L, IRF1, IRF7, ITGA10, ITM2B, KLF11, LGALS9, LGMN, LMO2, LY6E, MDGA1, MOB3C, MOV10, MTMR11, MX1, NID1, NLRC5, NPR1, NXPH3, NYNRIN, OAS1, PAOX, PAPLN, PARP10, PARP12, PARP14, PARP9, PDGFRL, PDK2, PGAP3, PINK1, PLA1A, PLAAT4, PLCD3, PML, PRDM11, PRUNE2, PSMB8, PSMB9, PXK, RAMP2, RIGI, RNASE1, RNF213, RTP4, SAMD9L, SECTM1, SELENBP1, SGCE, SHFL, SLC15A3, SLC25A28, SLCO2A1, SP110, ST6GALNAC2, STAT1, STAT2, TAF8, TAP1, TAPBP, TAPBPL, TCF7L1, TESMIN, TIMP2, TMC7, TMEM140, TMEM240, TMT1A, TNFSF10, TP53INP1, TRANK1, TRIB2, TRIM22, TRIM25, TRIM38, TRIM69, UBA7, UBE2L6, UNC93B1, XAF1, YPEL3, ZNF395, ZNFX1

Column: res-127-727-s008.xlsx-KRAS_Down_Genes-Symbol
Genes (155): ACCS, ACOT2, ACSF2, ACSL5, AGRN, ANKRD6, AOPEP, APOL1, APOL2, APOL3, APOL6, ARHGEF6, BST1, BST2, C1R, CALHM2, CASP1, CBLN3, CCND3, CD68, CEACAM1, CEBPD, CFH, CFP, CIMAP1B, COL6A1, COLEC12, CPQ, CPXM1, CTSO, CUEDC1, CYP27A1, DAPK2, DDX60L, DHX58, DNAI4, DTX3L, ENTPD1, EPB41L4A, EPSTI1, ETV7, FAM117A, FLT3LG, FOLH1, FXYD6, GBP1, GBP2, GBP3, GBP4, GGT5, GRN, HACD4, HAPLN3, HELZ2, HERC5, HES4, HLA-A, HLA-B, HLA-C, HOXA6, HVCN1, IDO1, IFI30, IFI35, IFI44L, IFI6, IFIH1, IFIT1, IFIT2, IFIT3, IFIT5, IFITM1, IL18BP, IL4I1, INTS6L, IRF1, ITGA10, ITM2B, KLF11, LGALS9, LGMN, LMO2, LY6E, MDGA1, MOB3C, MOV10, MTMR11, MX1, NID1, NLRC5, NPR1, NXPH3, NYNRIN, OAS1, PAOX, PAPLN, PARP10, PARP12, PARP14, PARP9, PDGFRL, PDK2, PGAP3, PINK1, PLA1A, PLAAT4, PLCD3, PML, PRDM11, PRUNE2, PSMB8, PSMB9, PXK, RAMP2, RIGI, RNASE1, RTP4, SAMD9L, SECTM1, SELENBP1, SGCE, SHFL, SLC15A3, SLC25A28, SLCO2A1, SP110, ST6GALNAC2, STAT1, STAT2, TAF8, TAP1, TAPBP, TAPBPL, TCF7L1, TESMIN, TIMP2, TMC7, TMEM140, TMEM240, TMT1A, TNFSF10, TP53INP1, TRANK1, TRIB2, TRIM22, TRIM25, TRIM38, TRIM69, UBA7, UBE2L6, UNC93B1, XAF1, YPEL3, ZNF395, ZNFX1

Column: res-127-727-s008.xlsx-KRAS_Down_MEKi_Up_Genes-User_ID; res-127-727-s008.xlsx-KRAS_Down_MEKi_Up_Genes-Ensembl_Gene_ID; res-127-727-s008.xlsx-KRAS_Down_MEKi_Up_Genes-Symbol
Genes (49): ACBD4, ADSS1, APOBEC3G, ARHGEF37, ARL4D, BTN3A1, BTN3A2, BTN3A3, CACNG6, CDKN1C, CFB, COQ8B, CTSD, CTSS, DNASE2, EFEMP2, FUCA1, GABRE, GAREM1, GMPR, HDAC5, HLA-F, HYKK, IRF6, LDLRAD4, LRRC36, LRRC37A3, MDK, MYCBPAP, MYOZ3, NGFR, NUAK1, PABIR3, PATL2, PIK3IP1, PLLP, POPDC1, RAB30, RENBP, SLC16A14, SLC40A1, SORBS2, SPAG9, SPINT2, SSH1, TLR3, TM7SF2, ZFP90, ZNF571

Column: res-127-727-s008.xlsx-MEKi_Up_Genes-User_ID; res-127-727-s008.xlsx-MEKi_Up_Genes-Ensembl_Gene_ID
Genes (228): ABCC2, ABHD16B, ABHD18, ABHD4, ABLIM1, ACRBP, ACTMAP, ACVR1, ADM, ALDH7A1, AMZ2, ANKRA2, ANKRD13A, ARID5B, ARNT, ARRDC3, ARSG, ATG14, ATL1, ATOSA, ATP6V1A, B3GNT7, BCL2L13, BDH2, BSCL2, C11orf71, C14orf93, CAMK2D, CARF, CCDC170, CCDC186, CCDC85A, CDKN1B, CHD6, CHKB, CLEC2D, CLIP3, CNKSR3, CNST, CPEB2, CREBRF, CSRNP2, CUL7, CYP1A1, DBP, DBT, DEMA1, DENND5A, DGAT1, DNAJC27, DOP1A, DYNC2LI1, EHBP1, ELAPOR2, EPCAM, FBXO32, FBXO42, FGD6, FHIP2A, FLCN, FNIP1, FNIP2, FRAS1, FRS3, FTH1, FTL, FYRD1, GADD45B, GANC, GBA1, GOLGA8N, GPCPD1, GTF2IRD1, HCFC2, HELB, HEXIM2, HIBADH, HMGCL, HMOX1, IRS2, KCTD18, KIAA0513, KLF15, KLHDC1, KLHL5, LACTB, LAMA3, LNX2, LOC128125822, LRIG3, LRRC37B, LRRC51, LYN, MAP1A, MAP2, MAP2K6, MAP4K5, MARCHF5, MARCHF7, MDM2, MED13L, METTL22, MEX3A, MFSD11, MON2, MPPE1, MRNIP, MST1, MTHFSD, MXRA8, MYLIP, MYPOP, N4BP2L1, NABP1, NAGPA, NAPB, NCOA7, NDFIP1, NFX1, NNT, NR1H3, NUDT18, NUMA1, ODF2L, OSER1, OSGIN2, PARP3, PBLD, PCLO, PELI1, PEX11G, PEX19, PFKFB4, PHF21A, PHYHIP, PIDD1, PLA2G6, PLEKHB1, PLIN2, PLK2, PPP1R3B, PRPF39, PTGIS, PTGR1, PTGR2, RAD9B, RBMS3, REXO5, RGPD2, RHBDD3, RHOT1, RIPK2, RND1, RNF146, RNF217, ROBO1, RPS6KA5, RRAGC, SAV1, SCAI, SETD5, SIDT2, SIRT1, SLC25A27, SLC25A45, SLC2A11, SLC31A2, SLC35A3, SLC44A2, SLC7A2, SLIT2, SMIM3, SNAPC3, SNX16, SNX21, SQSTM1, STOML1, STX7, SYNE1, SYNGAP1, SYT11, TAB2, TANC1, TAPT1, TBC1D9, TENT5B, TFDP2, THEM6, TIA1, TKFC, TMEFF1, TMEM38B, TMLHE, TOLLIP, TOM1, TOM1L1, TSC1, TXNRD1, UAP1L1, UBE2H, USP40, VMP1, VWCE, WASHC4, XRN1, YPEL4, ZC3H6, ZNF10, ZNF160, ZNF219, ZNF233, ZNF25, ZNF292, ZNF358, ZNF362, ZNF431, ZNF436, ZNF441, ZNF442, ZNF490, ZNF554, ZNF579, ZNF644, ZNF654, ZNF74, ZNF844, ZNF85, ZRANB1

Column: res-127-727-s008.xlsx-MEKi_Up_Genes-Symbol
Genes (225): ABCC2, ABHD16B, ABHD18, ABHD4, ABLIM1, ACRBP, ACTMAP, ACVR1, ADM, ALDH7A1, AMZ2, ANKRA2, ANKRD13A, ARID5B, ARNT, ARRDC3, ARSG, ATG14, ATL1, ATOSA, ATP6V1A, B3GNT7, BCL2L13, BDH2, BSCL2, C11orf71, C14orf93, CAMK2D, CARF, CCDC170, CCDC186, CCDC85A, CDKN1B, CHD6, CHKB, CLEC2D, CLIP3, CNKSR3, CNST, CPEB2, CREBRF, CSRNP2, CUL7, CYP1A1, DBP, DBT, DEMA1, DENND5A, DGAT1, DNAJC27, DOP1A, DYNC2LI1, EHBP1, ELAPOR2, EPCAM, FBXO32, FBXO42, FGD6, FHIP2A, FLCN, FNIP1, FNIP2, FRAS1, FRS3, FTH1, FTL, FYRD1, GADD45B, GANC, GBA1, GOLGA8N, GPCPD1, GTF2IRD1, HCFC2, HELB, HEXIM2, HIBADH, HMGCL, HMOX1, IRS2, KCTD18, KIAA0513, KLF15, KLHDC1, KLHL5, LACTB, LAMA3, LNX2, LRIG3, LRRC37B, LRTOMT, LYN, MAP1A, MAP2, MAP2K6, MAP4K5, MDM2, MED13L, METTL22, MEX3A, MFSD11, MON2, MPPE1, MRNIP, MST1, MTHFSD, MXRA8, MYLIP, MYPOP, N4BP2L1, NABP1, NAGPA, NAPB, NCOA7, NDFIP1, NFX1, NNT, NR1H3, NUDT18, NUMA1, ODF2L, OSER1, OSGIN2, PARP3, PBLD, PCLO, PELI1, PEX11G, PEX19, PFKFB4, PHF21A, PHYHIP, PIDD1, PLA2G6, PLEKHB1, PLIN2, PLK2, PPP1R3B, PRPF39, PTGIS, PTGR1, PTGR2, RAD9B, RBMS3, REXO5, RGPD2, RHBDD3, RHOT1, RIPK2, RND1, RNF146, RNF217, ROBO1, RPS6KA5, RRAGC, SAV1, SCAI, SETD5, SIDT2, SIRT1, SLC25A27, SLC25A45, SLC2A11, SLC31A2, SLC35A3, SLC44A2, SLC7A2, SLIT2, SMIM3, SNAPC3, SNX16, SNX21, SQSTM1, STOML1, STX7, SYNE1, SYNGAP1, SYT11, TAB2, TANC1, TAPT1, TBC1D9, TENT5B, TFDP2, THEM6, TIA1, TKFC, TMEFF1, TMEM38B, TMLHE, TOLLIP, TOM1, TOM1L1, TSC1, TXNRD1, UAP1L1, UBE2H, USP40, VMP1, VWCE, WASHC4, XRN1, YPEL4, ZC3H6, ZNF10, ZNF160, ZNF219, ZNF233, ZNF25, ZNF292, ZNF358, ZNF362, ZNF431, ZNF436, ZNF441, ZNF442, ZNF490, ZNF554, ZNF579, ZNF644, ZNF654, ZNF74, ZNF844, ZNF85, ZRANB1

Column: res-127-727-s008.xlsx-KRAS_Down_PI3Ki_Up_Genes-User_ID; res-127-727-s008.xlsx-KRAS_Down_PI3Ki_Up_Genes-Ensembl_Gene_ID
Genes (7): CACFD1, CALCOCO1, GGN, MRC2, SERTAD4, VAMP1, ZNF713

Column: res-127-727-s008.xlsx-KRAS_Down_PI3Ki_Up_Genes-Symbol
Genes (6): CACFD1, CALCOCO1, GGN, SERTAD4, VAMP1, ZNF713

Column: res-127-727-s008.xlsx-PI3Ki_Up_Genes-User_ID; res-127-727-s008.xlsx-PI3Ki_Up_Genes-Ensembl_Gene_ID; res-127-727-s008.xlsx-PI3Ki_Up_Genes-Symbol
Genes (9): ADARB1, BOK, CFLAR, CNNM3, DAGLB, H1-10, ISYNA1, KBTBD3, RAB40B

Column: res-127-727-s007.xlsx-KrasUP_PI3KDown_Genes-User_ID; res-127-727-s007.xlsx-KrasUP_PI3KDown_Genes-Ensembl_Gene_ID
Genes (124): ABHD17C, ABHD5, ADAMTS18, ADAMTS9, ADTRP, ALDH1A3, ALDH1B1, ARHGAP22, ASNS, ATP2A1, BAG3, BHLHE40, CA13, CBS, CCDC86, CCNA1, CCNB3, CCT5, CDCP1, CEP170, CISD1, DDI2, DDX18, DDX21, DIRAS3, DKC1, E2F7, ENTPD7, ESF1, ETF1, ETS2, ETV4, FAM216A, FARSB, FASTKD2, FJX1, FOSL1, GLDC, GNPNAT1, GPHN, GSPT1, GTPBP4, HECW2, HK2, HOXB9, HSPA9, HSPD1, IARS1, KCNG1, KCNMA1, KITLG, LRRC59, LTV1, LYAR, MARS2, MFSD2A, MICAL2, MOCOS, MPP4, MRPL3, MYBBP1A, NDST1, NLE1, NOLC1, NOP14, NOP16, NOP56, NRIP3, NSUN2, NTSR1, NUCLEOLIN, NUDC, ODC1, PA2G4, PAK1IP1, PCDH9, PHLDA1, PHLDA2, PIGW, PLAUR, POLR1B, POLR1E, POLR1G, POLR3G, PPAN, PPAT, PPM1G, PSTPIP2, PTP4A1, RPF2, RPS6KL1, RRP12, RRP9, RRS1, SEMA7A, SERPIND1, SFRP1, SFXN4, SLC17A9, SLC25A22, SLC38A1, SMIM15, SMS, SPRY4, STC1, STEAP1B, STEAP3, TATDN3, TENM3, THBD, TIGAR, TIMM44, TMEM158, TNFSF15, TOMM34, TOMM40, TSBP1, TSR1, UCHL5, UCK2, VEPH1, WDR3, WDR43, XIRP2

Column: res-127-727-s007.xlsx-KrasUP_PI3KDown_Genes-Symbol
Genes (123): ABHD17C, ABHD5, ADAMTS18, ADAMTS9, ADTRP, ALDH1A3, ALDH1B1, ARHGAP22, ASNS, ATP2A1, BAG3, BHLHE40, CA13, CBS, CCDC86, CCNA1, CCNB3, CCT5, CDCP1, CEP170, CISD1, DDI2, DDX18, DDX21, DIRAS3, DKC1, E2F7, ENTPD7, ESF1, ETF1, ETS2, ETV4, FAM216A, FARSB, FASTKD2, FJX1, FOSL1, GLDC, GNPNAT1, GPHN, GSPT1, GTPBP4, HECW2, HK2, HOXB9, HSPA9, HSPD1, IARS1, KCNG1, KCNMA1, KITLG, LRRC59, LTV1, LYAR, MARS2, MFSD2A, MICAL2, MOCOS, MPP4, MRPL3, MYBBP1A, NDST1, NLE1, NOLC1, NOP14, NOP16, NOP56, NRIP3, NSUN2, NTSR1, NUCLEOLIN, NUDC, ODC1, PA2G4, PAK1IP1, PCDH9, PHLDA1, PHLDA2, PIGW, PLAUR, POLR1B, POLR1E, POLR1G, POLR3G, PPAN, PPAT, PPM1G, PSTPIP2, PTP4A1, RPF2, RPS6KL1, RRP12, RRP9, RRS1, SEMA7A, SERPIND1, SFRP1, SFXN4, SLC17A9, SLC25A22, SLC38A1, SMIM15, SMS, SPRY4, STC1, STEAP1B, STEAP3, TATDN3, TENM3, THBD, TIGAR, TIMM44, TMEM158, TNFSF15, TOMM34, TSBP1, TSR1, UCHL5, UCK2, VEPH1, WDR3, WDR43, XIRP2

Column: res-127-727-s007.xlsx-KrasDown_PI3KUp_Genes-User_ID; res-127-727-s007.xlsx-KrasDown_PI3KUp_Genes-Ensembl_Gene_ID
Genes (11): CACFD1, CALCOCO1, CCDC180, CENPS-CORT, GGN, GUCA1B, MRC2, MTM1, SERTAD4, VAMP1, ZNF713

Column: res-127-727-s007.xlsx-KrasDown_PI3KUp_Genes-Symbol
Genes (10): CACFD1, CALCOCO1, CCDC180, CENPS-CORT, GGN, GUCA1B, MTM1, SERTAD4, VAMP1, ZNF713

Column: res-127-727-s005.xlsx-GENES_UP_KRAS-User_ID
Genes (430): ABCE1, ABCF2-H2BK1, ABHD17C, ABHD5, ACO1, ADAMTS1, ADAMTS18, ADAMTS4, ADAMTS9, ADTRP, AIMP2, AK4, ALDH1A3, ALDH1B1, ANTXR2, APLN, ARHGAP22, ARHGAP29, ARL13B, ARPC5L, ASAH2B, ASB1, ASNS, ATAD3A, ATAD3B, ATIC, ATP2A1, BAG3, BCCIP, BCL2A1, BHLHE40, BMI1, BMP2, BMS1, BNC1, BOP1, BRIX1, BYSL, BZW2, C1QBP, CA13, CARD8, CBS, CCDC86, CCNA1, CCNB3, CCND1, CCT2, CCT4, CCT5, CCT6A, CCT8, CD44, CDC25A, CDC42EP3, CDCP1, CDKN2B, CEP170, CFAP298, CFAP45, CHCHD4, CHST2, CISD1, CLMB, CMSS1, COA4, COA7, COL13A1, CORO2B, CTPS1, CYCS, DAW1, DDI2, DDX18, DDX21, DDX31, DHX34, DHX37, DIMT1, DIRAS3, DKC1, DLAT, DNAAF2, DNAH5, DOCK10, DPF3, DPH2, DUS4L-BCAP29, DUSP1, DUSP4, DUSP5, DUSP6, E2F5, E2F7, EBNA1BP2, EEF2KMT, EGR1, EIF2S1, EIF3A, EIF3J, EIF4A1, EIF4B, ELOA, EMC8, EMG1, ENOPH1, ENTPD7, ESF1, ESM1, ESRRA, ETF1, ETS2, ETV4, EXOSC2, F2RL1, FABP5, FAM107B, FAM216A, FARSB, FASTKD2, FASTKD3, FGF16, FJX1, FKBP4, FOS, FOSL1, FST, FZD8, GABBR2, GAL, GART, GBA2, GDAP2, GEMIN5, GFM1, GLDC, GNL2, GNPNAT1, GPHN, GPR157, GPR3, GPR4, GRPEL1, GSPT1, GTF2H2, GTF2H3, GTPBP4, HAS3, HBEGF, HEATR1, HEATR3, HECW2, HK2, HLX, HMBS, HMGA2, HNRNPAB, HOMER1, HOXB9, HSP90AB1, HSPA4, HSPA9, HSPD1, IARS1, IDH3A, IFRD2, IMP3, IMP4, IMPACT, INPP5F, IPO5, IPO7, ISG20L2, IVNS1ABP, JAG1, JUN, KCNG1, KCNMA1, KITLG, KNOP1, KPNB1, LAMC2, LARS1, LOC102724159, LOC102724560, LRP8, LRRC59, LTV1, LYAR, MAK16, MAP2K3, MARCHF3, MARS2, MCMBP, METTL1, MFSD2A, MGLL, MICAL2, MMP1, MOCOS, MPHOSPH10, MPHOSPH6, MPP4, MRPL3, MRPS12, MRPS2, MRTO4, MT2A, MTAP, MTHFD1L, MYADM, MYBBP1A, MYC, MYO1B, NAA15, NAF1, NAT10, NDST1, NDUFAF4, NEIL2, NIFK, NIP7, NIPAL1, NLE1, NLN, NOC2L, NOL10, NOLC1, NOP14, NOP16, NOP2, NOP56, NOP58, NPM1, NPTX1, NR2C2AP, NR4A1, NRIP3, NSUN2, NTM, NTSR1, NUCLEOLIN, NUDC, NUDCD1, NUP88, NXT1, ODC1, ORC5, OXNAD1, PA2G4, PAICS, PAK1IP1, PALB2, PALM2AKAP2, PAM16, PCDH9, PCSK1, PDCD11, PDCD2L, PES1, PFDN2, PFKFB3, PGAM5, PHLDA1, PHLDA2, PIGW, PINX1, PITPNC1, PLAUR, PMM2, PNMA2, PNO1, PNP, POLM, POLR1B, POLR1E, POLR1G, POLR3A, POLR3D, POLR3E, POLR3G, POLR3H, PPAN, PPAT, PPM1G, PPRC1, PRMT1, PRMT3, PRMT5, PRSS3, PSTPIP2, PTP4A1, PTPN7, PTPRD, PTRH2, PUM3, PUS1, PUS7, PWP1, RAB3IP, RABEPK, RAN, RASSF8, RBM28, RCC1, RCL1, RGPD6, RGS10, RGS2, RIOK1, RIOX2, RNASEH1, RPF2, RPL22L1, RPS6KL1, RRP1, RRP12, RRP15, RRP8, RRP9, RRS1, RSL1D1, RUNX1, RUVBL1, RWDD4, SAMD5, SAR1B, SEH1L, SEMA7A, SERBP1, SERPINB2, SERPIND1, SET, SFRP1, SFXN4, SLC17A9, SLC19A2, SLC1A5, SLC25A15, SLC25A19, SLC25A22, SLC25A32, SLC25A33, SLC35F2, SLC38A1, SLC43A3, SLC45A4, SLC46A1, SLC4A7, SLC7A1, SMIM15, SMN1, SMS, SMTN, SMURF2, SNRPA1, SPOUT1, SPRY2, SPRY4, SRFBP1, SRM, SRSF3, SRSF7, SRXN1, STARD13, STC1, STC2, STEAP1B, STEAP3, STIP1, STK39, SURF6, SYNCRIP, TAMM41, TATDN3, TCP1, TENM3, TFAM, THBD, TIGAR, TIMM44, TLL1, TMA16, TMEM158, TMEM45B, TNFRSF10A, TNFRSF12A, TNFSF15, TNIK, TOE1, TOMM34, TOMM40, TRIB1, TRMT6, TSBP1, TSEN2, TSPAN13, TSR1, TTC4, TUBE1, TWNK, UAP1, UBIAD1, UCHL5, UCK2, UQCC4, URB1, URB2, USP45, UTP14A, UTP15, UTP4, VEPH1, WDR12, WDR3, WDR36, WDR4, WDR43, WDR74, WDR89, XIRP2, XPO5, YES1, YRDC, ZNF124, ZNF485, ZNF503, ZNF584, ZNRF3, ZPR1

Column: res-127-727-s005.xlsx-GENES_UP_KRAS-Ensembl_Gene_ID
Genes (429): ABCE1, ABCF2-H2BK1, ABHD17C, ABHD5, ACO1, ADAMTS1, ADAMTS18, ADAMTS4, ADAMTS9, ADTRP, AIMP2, AK4, ALDH1A3, ALDH1B1, ANTXR2, APLN, ARHGAP22, ARHGAP29, ARL13B, ARPC5L, ASAH2B, ASB1, ASNS, ATAD3A, ATAD3B, ATIC, ATP2A1, BAG3, BCCIP, BCL2A1, BHLHE40, BMI1, BMP2, BMS1, BNC1, BOP1, BRIX1, BYSL, BZW2, C1QBP, CA13, CARD8, CBS, CCDC86, CCNA1, CCNB3, CCND1, CCT2, CCT4, CCT5, CCT6A, CCT8, CD44, CDC25A, CDC42EP3, CDCP1, CDKN2B, CEP170, CFAP298, CFAP45, CHCHD4, CHST2, CISD1, CLMB, CMSS1, COA4, COA7, COL13A1, CORO2B, CTPS1, CYCS, DAW1, DDI2, DDX18, DDX21, DDX31, DHX34, DHX37, DIMT1, DIRAS3, DKC1, DLAT, DNAAF2, DNAH5, DOCK10, DPF3, DPH2, DUSP1, DUSP4, DUSP5, DUSP6, E2F5, E2F7, EBNA1BP2, EEF2KMT, EGR1, EIF2S1, EIF3A, EIF3J, EIF4A1, EIF4B, ELOA, EMC8, EMG1, ENOPH1, ENTPD7, ESF1, ESM1, ESRRA, ETF1, ETS2, ETV4, EXOSC2, F2RL1, FABP5, FAM107B, FAM216A, FARSB, FASTKD2, FASTKD3, FGF16, FJX1, FKBP4, FOS, FOSL1, FST, FZD8, GABBR2, GAL, GART, GBA2, GDAP2, GEMIN5, GFM1, GLDC, GNL2, GNPNAT1, GPHN, GPR157, GPR3, GPR4, GRPEL1, GSPT1, GTF2H2, GTF2H3, GTPBP4, HAS3, HBEGF, HEATR1, HEATR3, HECW2, HK2, HLX, HMBS, HMGA2, HNRNPAB, HOMER1, HOXB9, HSP90AB1, HSPA4, HSPA9, HSPD1, IARS1, IDH3A, IFRD2, IMP3, IMP4, IMPACT, INPP5F, IPO5, IPO7, ISG20L2, IVNS1ABP, JAG1, JUN, KCNG1, KCNMA1, KITLG, KNOP1, KPNB1, LAMC2, LARS1, LOC102724159, LOC102724560, LRP8, LRRC59, LTV1, LYAR, MAK16, MAP2K3, MARCHF3, MARS2, MCMBP, METTL1, MFSD2A, MGLL, MICAL2, MMP1, MOCOS, MPHOSPH10, MPHOSPH6, MPP4, MRPL3, MRPS12, MRPS2, MRTO4, MT2A, MTAP, MTHFD1L, MYADM, MYBBP1A, MYC, MYO1B, NAA15, NAF1, NAT10, NDST1, NDUFAF4, NEIL2, NIFK, NIP7, NIPAL1, NLE1, NLN, NOC2L, NOL10, NOLC1, NOP14, NOP16, NOP2, NOP56, NOP58, NPM1, NPTX1, NR2C2AP, NR4A1, NRIP3, NSUN2, NTM, NTSR1, NUCLEOLIN, NUDC, NUDCD1, NUP88, NXT1, ODC1, ORC5, OXNAD1, PA2G4, PAICS, PAK1IP1, PALB2, PALM2AKAP2, PAM16, PCDH9, PCSK1, PDCD11, PDCD2L, PES1, PFDN2, PFKFB3, PGAM5, PHLDA1, PHLDA2, PIGW, PINX1, PITPNC1, PLAUR, PMM2, PNMA2, PNO1, PNP, POLM, POLR1B, POLR1E, POLR1G, POLR3A, POLR3D, POLR3E, POLR3G, POLR3H, PPAN, PPAT, PPM1G, PPRC1, PRMT1, PRMT3, PRMT5, PRSS3, PSTPIP2, PTP4A1, PTPN7, PTPRD, PTRH2, PUM3, PUS1, PUS7, PWP1, RAB3IP, RABEPK, RAN, RASSF8, RBM28, RCC1, RCL1, RGPD6, RGS10, RGS2, RIOK1, RIOX2, RNASEH1, RPF2, RPL22L1, RPS6KL1, RRP1, RRP12, RRP15, RRP8, RRP9, RRS1, RSL1D1, RUNX1, RUVBL1, RWDD4, SAMD5, SAR1B, SEH1L, SEMA7A, SERBP1, SERPINB2, SERPIND1, SET, SFRP1, SFXN4, SLC17A9, SLC19A2, SLC1A5, SLC25A15, SLC25A19, SLC25A22, SLC25A32, SLC25A33, SLC35F2, SLC38A1, SLC43A3, SLC45A4, SLC46A1, SLC4A7, SLC7A1, SMIM15, SMN1, SMS, SMTN, SMURF2, SNRPA1, SPOUT1, SPRY2, SPRY4, SRFBP1, SRM, SRSF3, SRSF7, SRXN1, STARD13, STC1, STC2, STEAP1B, STEAP3, STIP1, STK39, SURF6, SYNCRIP, TAMM41, TATDN3, TCP1, TENM3, TFAM, THBD, TIGAR, TIMM44, TLL1, TMA16, TMEM158, TMEM45B, TNFRSF10A, TNFRSF12A, TNFSF15, TNIK, TOE1, TOMM34, TOMM40, TRIB1, TRMT6, TSBP1, TSEN2, TSPAN13, TSR1, TTC4, TUBE1, TWNK, UAP1, UBIAD1, UCHL5, UCK2, UQCC4, URB1, URB2, USP45, UTP14A, UTP15, UTP4, VEPH1, WDR12, WDR3, WDR36, WDR4, WDR43, WDR74, WDR89, XIRP2, XPO5, YES1, YRDC, ZNF124, ZNF485, ZNF503, ZNF584, ZNRF3, ZPR1
